Paper: PMC11947168
Gene lists read by software from the paper's tables and supplementary files (Rummagene). Names were converted to human gene symbols, whatever the organism studied; row order is not kept.

Column: main.nxml-Table_1-Genes
Genes (9): F9 SOX3 CXorf66 MCF2 SPANXB1 ATP11C HAPSTR2 LDOC1 FGF13

Column: mmc3.xlsx-Sheet1-Unnamed_1
Genes (12): HAPSTR2 SOX3 MCF2 F9 FGF13 SPANXB1 LDOC1 CXorf66 SYNPR ZNG1A SNTN ATP11C
